Paper: PMC10209063
Source: Rummagene, which extracts columns of genes from supplementary tables. Genes are given as human symbols even where the study used another organism, and not in the table's order.

Column: 41467_2023_Article_38785.nxml--Symbol
Caption: The top five DEGs (Table **2**)  Top five DEGs from the salamander case studyPLEK2MMP8TNCLAMB3MMP12
Genes (5): LAMB3, MMP12, MMP8, PLEK2, TNC
